Paper: PMC9886283 (part 148 of 238)
Gene lists read by software from the paper's tables and supplementary files (Rummagene). Names were converted to human gene symbols, whatever the organism studied; row order is not kept.

Column: Table1.XLSX-target_module_dn_symbol-Unnamed_104
Caption: Click here for additional data file
Genes (2435): A2M AACS AAR2 AARS1 AARSD1 AATF ABCD1 ABCE1 ABCF3 ABHD10 ABHD2 ACAD8 ACAN ACAT1 ACAT2 ACD ACE ACKR4 ACOT9 ACOX2 ACSF2 ACSS3 ACTN3 ACTR6 ACVR2A ADA2 ADAM19 ADAM9 ADAMTS6 ADAMTSL3 ADAP1 ADARB2 ADCK2 ADCY3 ADCY7 ADGRB1 ADGRG2 ADGRL2 ADGRL3 ADH5 ADI1 ADIPOR2 ADM ADM2 ADO ADORA2B ADPRM ADSL ADTRP AEBP1 AFDN AFG3L2 AGAP2 AGBL5 AGPAT4 AGPS AHI1 AJAP1 AK2 AKAP1 AKAP12 AKAP8L AKAP9 AKIRIN1 AKR1A1 AKR7A2 AKT1 ALAD ALAS1 ALDH18A1 ALDH1A1 ALDH1A2 ALDH2 ALDH3A1 ALDH6A1 ALDH9A1 ALDOA ALG6 ALOX5 ALS2CL AMBRA1 AMD1 AMDHD2 AMIGO2 AMPD2 ANAPC13 ANAPC15 ANAPC5 ANGPT2 ANGPTL2 ANKEF1 ANKHD1 ANKMY1 ANKRD17 ANKRD36 ANKS1A ANO2 ANP32A ANXA10 ANXA3 ANXA4 ANXA7 ANXA9 AP1AR AP1B1 AP2S1 AP4M1 AP4S1 AP5Z1 APBA2 APEH APIP APOBEC2 APOL2 APOL3 APOO APRT AQP4 ARF3 ARF5 ARFGEF1 ARG2 ARHGDIA ARHGEF1 ARHGEF2 ARHGEF6 ARHGEF9 ARID4A ARK2N ARL1 ARL15 ARL6IP1 ARL6IP4 ARMCX4 ARMCX6 ARNT2 ARPC1B ARPC5 ARPC5L ARPP19 ARRB1 ARSA ARSF ARVCF ASB1 ASCC2 ASCC3 ASF1B ASMTL ASNSD1 ASPSCR1 ASS1 ASTE1 ASXL1 ATAT1 ATF6 ATF6B ATG101 ATG14 ATG5 ATMIN ATP13A1 ATP13A2 ATP1B1 ATP1B3 ATP2B1 ATP2B3 ATP5F1A ATP5F1C ATP5F1D ATP5F1E ATP5IF1 ATP5MC1 ATP5MJ ATP5PF ATP6AP1 ATP6AP2 ATP6V0E2 ATP6V1D ATP6V1F ATP7A ATP8A2 ATRN ATRNL1 ATXN1 ATXN10 ATXN2L ATXN7L3B AURKA AURKAIP1 AVL9 AVPR1A AXL AZGP1 B4GALT4 B4GAT1 B9D1 BABAM1 BACH1 BAG3 BAIAP3 BANP BASP1 BATF BAZ1A BBIP1 BBLN BBOF1 BBOX1 BCAS1 BCAT1 BCAT2 BCKDHB BCL11A BCL2 BCL2L13 BCL7A BCL7B BCLAF1 BCR BDH2 BECN1 BET1L BEX4 BFAR BIN1 BIRC5 BLCAP BLMH BLTP1 BLTP2 BLVRA BMP2 BMP5 BMS1 BNIP3 BNIP3L BOLA1 BPHL BRAP BRCC3 BRD3 BRD8 BRF1 BRF2 BRINP2 BRMS1 BRPF1 BTG3 BUB1 BUB1B BUD31 BZW1 C10orf95 C12orf43 C1D C1GALT1 C1QA C1QBP C1QTNF1 C1R C1orf174 C1orf54 C2 C2CD2L C2CD3 C2CD5 C2orf72 C5AR1 C8orf33 CA12 CA2 CA8 CA9 CAB39 CABIN1 CABP1 CACFD1 CACNA1G CACNA1H CACNA2D1 CACNB1 CACNB2 CACNB4 CALHM2 CAMK1D CAMK4 CAMKV CAMLG CAMSAP2 CAMTA2 CANT1 CANX CAPN15 CAPNS1 CAPRIN1 CAPZA1 CARD14 CARHSP1 CARM1 CASC3 CASK CASP5 CASP8 CAST CBFA2T2 CBL CBR1 CBX3 CBX5 CCDC102B CCDC121 CCDC134 CCDC51 CCDC68 CCDC88C CCHCR1 CCL21 CCNA2 CCNB1 CCNB2 CCND3 CCNF CCNH CCNT2 CCR1 CCR5 CCS CCT3 CCT5 CCT6A CCT7 CD151 CD180 CD248 CD28 CD300C CD320 CD36 CD37 CD46 CD47 CD53 CD59 CD63 CD68 CD74 CD82 CD83 CD8A CD93 CDADC1 CDC123 CDC14B CDC16 CDC20 CDC23 CDC25A CDC25B CDC42 CDC42EP1 CDC42EP3 CDC45 CDC6 CDCA3 CDCA4 CDH10 CDH13 CDH2 CDH6 CDHR1 CDIP1 CDIPT CDK1 CDK10 CDK18 CDK4 CDK5 CDK7 CDK8 CDKL1 CDKL2 CDKN1A CDKN2AIP CDKN3 CDO1 CDS2 CDYL CEBPB CEBPG CELF1 CELF3 CENPA CENPF CENPM CENPN CEP131 CEP192 CEP295 CEP63 CEP72 CERS6 CFAP44 CHD1L CHD5 CHD8 CHEK2 CHERP CHKB CHMP3 CHMP4A CHMP7 CHN2 CHP2 CHSY1 CIC CILK1 CIRBP CIT CKAP2 CKAP4 CKAP5 CKMT2 CKS1B CKS2 CLBA1 CLDN5 CLDND1 CLEC16A CLEC5A CLEC7A CLIC1 CLN3 CLN8 CLOCK CLP1 CLPP CLSTN1 CLTB CLTC CLUH CMC2 CMTM6 CNIH1 CNKSR1 CNN2 CNOT9 CNP CNPY2 CNR1 CNTN1 CNTN2 COG2 COG4 COL1A2 COL3A1 COL4A4 COLEC12 COLQ COPB1 COPB2 COPS8 COPZ1 COQ2 COQ7 CORO1A CORO1B COTL1 COX10 COX15 COX17 COX4I1 COX6B1 COX8A COXFA4L2 CPE CPLANE1 CPNE3 CPNE7 CPQ CPSF4 CPSF6 CR2 CRABP1 CREB3L2 CREBBP CRHR1 CRIPT CRISP2 CRK CRTC1 CRY2 CRYBG2 CRYZ CSE1L CSF2 CSF3R CSK CSNK1G3 CSNK2A1 CSNK2A2 CSRNP2 CSRP1 CSTF1 CSTF2 CTBP1 CTC1 CTDNEP1 CTDSP2 CTIF CTNNBIP1 CTR9 CTSF CTSO CTSS CTTN CUEDC2 CUL2 CUL4A CUL4B CUL9 CUX1 CWF19L1 CX3CL1 CXADR CXCL1 CXCL5 CXCL8 CYCS CYP39A1 CYP4F11 CYP51A1 CYRIA DAG1 DAPP1 DBF4 DBF4B DBP DCK DCTD DCTN2 DCUN1D2 DDAH1 DDB1 DDB2 DDO DDX11 DDX23 DDX31 DDX46 DDX47 DDX5 DDX50 DENND1B DENND2A DENND5A DENND6B DENR DEPP1 DESI2 DFFB DGAT1 DGCR2 DGKG DHX15 DHX29 DIMT1 DIO2 DIP2A DIXDC1 DKC1 DKK1 DLD DLG3 DLGAP1 DLGAP5 DLK2 DNA2 DNAAF11 DNAAF2 DNAH17 DNAI2 DNAJB1 DNAJB5 DNAJC1 DNAJC15 DNAJC17 DNAJC28 DNAJC3 DNAJC9 DNASE1 DNASE1L3 DNM1 DNMT3A DNPEP DNTTIP2 DOCK2 DOCK3 DOCK5 DOCK9 DOK3 DOLK DONSON DRAP1 DRICH1 DSCC1 DSE DSG2 DST DTX3 DTYMK DUSP14 DUSP3 DVL1 DVL2 DVL3 DYNLT3 DYRK4 E2F1 E4F1 EAPP EBF2 EBNA1BP2 EBP ECD ECHDC1 ECHS1 ECI2 EDA EDC3 EDEM1 EDF1 EDN1 EDN3 EEF1A1 EEF1B2 EEF1D EFCAB11 EFCAB14 EFCC1 EFHD2 EFNA1 EFR3B EGFL6 EGFR EGLN3 EHBP1 EHBP1L1 EHD2 EIF2S2 EIF3F EIF3I EIF3K EIF4A1 EIF4B EIF4E EIF4EBP1 EIF6 ELAVL3 ELF3 ELK4 ELMO1 ELOVL1 ELP1 EMC1 EMC8 EML3 EN1 ENAH ENO1 ENOSF1 ENPP2 ENTR1 ENTREP2 EPB41L1 EPB41L4A EPB41L5 EPHA2 EPHB1 EPN3 EPRS1 EPS15L1 ERBB2 ERBB4 ERC1 ERF ERG28 ERGIC2 ERH ERICH1 ERLIN1 ERN1 ERO1A ERO1B ERP29 ESD ESRP1 ETFA ETV4 ETV6 EVA1B EVI2A EXOSC4 EXOSC8 EXT1 EXTL2 EXTL3 EYA1 EZH2 FABP3 FABP6 FAM222B FAM3A FAM50A FAM53C FANCA FANCC FANCI FASTKD2 FASTKD4 FASTKD5 FAT1 FAT2 FAU FBN2 FBXL18 FBXL6 FBXO3 FBXO7 FBXO9 FCHO1 FCN1 FDFT1 FEN1 FEZ1 FEZ2 FEZF2 FFAR3 FGF2 FGF7 FGFBP1 FGFR1 FGL2 FH FHL2 FIBP FICD FILIP1L FKBP14 FKRP FLG FLNB FLNC FLOT2 FLT1 FLT3LG FMO1 FNTA FOSL1 FOXC1 FOXD2 FOXJ3 FOXM1 FOXO3 FPR3 FRAT2 FRG1 FRMD4A FST FSTL1 FSTL3 FTL FTSJ1 FUCA1 FUT1 FUT9 FXYD3 FXYD6 FYCO1 FZD4 G3BP1 G6PD GAB2 GABBR2 GABPB1 GABRG3 GADD45GIP1 GAL3ST1 GALE GALNT7 GALT GAN GART GATA6 GBX2 GCA GCDH GCFC2 GDAP1 GDF11 GDF15 GDI1 GDI2 GEMIN4 GET3 GFAP GFUS GGCT GGH GGT5 GID8 GINS1 GINS2 GINS3 GIPC1 GIPC2 GJA1 GJA4 GJA5 GLB1 GLI3 GLMN GLOD4 GLRX2 GLRX3 GLS GLUD1 GMFB GMNN GMPPA GMPS GNAI3 GNAS GNG10 GNG12 GNLY GNPAT GNPDA1 GOLGA1 GOLGA2 GOLM1 GOLPH3L GON4L GPAA1 GPATCH2 GPATCH2L GPC1 GPD2 GPI GPN1 GPN3 GPR132 GPR143 GPR157 GPR176 GPR39 GPR63 GPR65 GPR85 GPRASP1 GPS1 GRAP GRAP2 GRB10 GRB7 GRIK4 GRK4 GRSF1 GRTP1 GSAP GSDMB GSK3B GSS GSTA4 GSTP1 GSTT2 GTF2B GTF3C1 GTF3C3 GTPBP2 GTPBP8 GTSE1 GUCY1B1 H1-2 H1-3 H2AC13 H2AC6 H2BC11 H2BC21 H2BC9 H6PD HACD2 HACD3 HADH HARS2 HAT1 HAUS4 HBP1 HCFC1 HCN2 HDAC1 HDAC2 HDAC5 HDAC7 HEATR1 HEATR3 HEATR6 HERC2 HES2 HEXA HHAT HIGD1A HIGD2A HIRIP3 HJURP HK1 HLA-DOB HLCS HMGB1 HMGB3 HMGN1 HMGN2 HMGXB3 HNRNPA2B1 HNRNPC HNRNPDL HNRNPF HNRNPH1 HNRNPH3 HNRNPU HNRNPUL1 HOXA10 HOXA6 HOXB6 HPCA HPRT1 HRC HRH3 HSD17B10 HSD17B8 HSF4 HSP90B1 HSPA13 HSPA4 HSPA5 HSPA8 HSPB1 HSPB3 HSPD1 HSPE1 HTRA1 HYAL3 IARS1 IARS2 IBTK ICAM3 ICAM4 IDI1 IDS IDUA IFI16 IFNGR1 IFRD2 IFT122 IFT25 IFT38 IFT57 IGBP1 IGFBP4 IGFBP6 IKBKB IL10RA IL12RB2 IL17RC IL18R1 IL1R2 IL21R IL22RA1 IL27RA IL32 IL4R IL7 ILRUN IMP3 IMPA1 IMPA2 IMPDH1 IMPDH2 ING1 ING2 INHBB INO80B INPP5E INTS1 INTS5 IPO5 IQGAP2 IQSEC1 IRAK1 IRAK4 IRS1 IRS2 ISCA1 ISYNA1 ITCH ITGA1 ITGA8 ITGA9 ITGAV ITGB1 ITGB1BP1 ITGB1BP2 ITGB5 ITGB6 ITM2B ITM2C JADE2 JADE3 JMJD4 JMJD6 JPT1 KANK2 KARS1 KAT7 KAT8 KATNIP KBTBD11 KBTBD2 KCNA5 KCNAB1 KCNAB3 KCNC4 KCNH6 KCNIP2 KCNJ2 KCNJ3 KCNJ6 KCNK5 KCNMB1 KCNMB2 KCNMB3 KCNN3 KCNV1 KCTD7 KDELR2 KDM3A KHDC4 KHDRBS1 KHDRBS2 KIAA0513 KIAA1549L KIDINS220 KIF11 KIF20A KIF22 KIF2C KIF3C KIF5B KIFBP KL KLF3 KLF8 KLHDC10 KLHL12 KLHL20 KLHL9 KLK13 KLRB1 KPNA2 KPNA3 KREMEN2 KRT10 KXD1 KYAT1 LAGE3 LAMP3 LAMTOR2 LARP1 LARP4B LARP6 LARS2 LASP1 LATS1 LBR LCAT LCMT1 LCOR LDHB LETMD1 LFNG LGALS3 LHCGR LIF LIG1 LILRB2 LILRB3 LILRB5 LIMD2 LIMK1 LIPA LMAN1 LMAN2L LMBR1L LMF2 LMNA LMTK2 LONP1 LPAR3 LPGAT1 LPP LRP10 LRP12 LRP3 LRP8 LRPAP1 LRRC15 LRRC2 LRRC20 LRRFIP1 LRRN2 LSAMP LSM14A LSM14B LSM4 LSM5 LSM6 LSM7 LSM8 LTBP3 LUC7L2 LY6E LY6H LYPLA2 LYRM1 LYVE1 LZTS1 M6PR MAB21L4 MACF1 MAD2L1 MAFG MAGED1 MAGI2 MALL MALT1 MAN1A1 MAN1B1 MAN2B1 MAN2C1 MAP2 MAP2K2 MAP2K3 MAP2K4 MAP3K10 MAP3K13 MAP3K7CL MAP4K3 MAP4K4 MAPK1 MAPK10 MAPK11 MAPK7 MAPK8IP2 MAPKAPK3 MAPKBP1 MAPT MARK3 MAT2A MATCAP2 MAU2 MBD4 MBOAT2 MCC MCM10 MCM3 MCM6 MCTS1 MDC1 ME1 ME2 MEAK7 MECP2 MECR MED1 MED14 MED22 MED28 MED6 MEGF6 MELK METRN METTL13 METTL22 METTL9 MFAP4 MGAT3 MGST2 MICAL2 MICAL3 MID2 MIF MILR1 MINDY1 MINDY2 MINK1 MIS18A MIS18BP1 MISP MKI67 MKKS MLEC MLLT10 MLLT11 MLPH MMP24 MMP27 MMP9 MMUT MNDA MNX1 MOAP1 MOCS1 MPDU1 MPHOSPH9 MPI MPPED2 MR1 MRAS MRM3 MRPL12 MRPL16 MRPL17 MRPL19 MRPL20 MRPL24 MRPL33 MRPL35 MRPL39 MRPL4 MRPL40 MRPL42 MRPL46 MRPL58 MRPL9 MRPS11 MRPS16 MRPS22 MRPS28 MRPS31 MRPS33 MRPS34 MRPS7 MSH6 MSMO1 MST1 MTCH2 MTDH MTERF3 MTFR1 MTHFD1 MTHFD2 MTIF2 MTMR11 MTMR2 MTMR3 MTO1 MX1 MXRA5 MYBBP1A MYBL2 MYC MYCT1 MYDGF MYF5 MYL6B MYL9 MYLIP MYNN MYO15B MYO1C MYO1D MZT2A N4BP2L2 NAAA NAB1 NAB2 NACAD NALF2 NANS NAP1L3 NAPA NBL1 NBR1 NCAM1 NCAPH NCBP1 NCF2 NCF4 NCLN NCOA3 NCOA4 NCOR2 NCR3 NDC1 NDN NDOR1 NDUFA1 NDUFA3 NDUFA6 NDUFAF1 NDUFB3 NDUFB4 NDUFS1 NDUFS3 NDUFS6 NDUFS8 NDUFV1 NEB NEBL NECAP2 NEDD4 NEIL3 NEK2 NEK7 NEMF NENF NET1 NETO2 NEUROD2 NFE2L2 NFIB NFIL3 NFIX NFKB2 NFKBIA NFU1 NFYC NHERF1 NHLH2 NHLRC2 NHP2 NIPSNAP1 NIT1 NIT2 NKIRAS2 NKX3-1 NLE1 NLGN4Y NME4 NME6 NMI NMT1 NNT NOCT NOD1 NOL11 NOL8 NONO NOP56 NOTCH4 NOVA2 NPC2 NPDC1 NPEPPS NPLOC4 NPM3 NPTN NPTX2 NPTXR NPY NQO1 NR2C1 NR2F6 NRCAM NRDC NRDE2 NRIP1 NRIP2 NSDHL NT5DC2 NTRK3 NUCB1 NUCKS1 NUCLEOLIN NUDCD3 NUDT1 NUDT11 NUDT2 NUP107 NUP160 NUP188 NUP205 NUP37 NUP42 NUP43 NUP54 NUP58 NUP62 NUP85 NUP88 NUSAP1 NVL NXPH3 NXPH4 NXT1 NXT2 OAZ1 OCA2 ODC1 OGDH OGDHL OLFML2A OPTN OR12D2 OR12D3 ORAI2 ORM1 ORMDL2 OSGEP OSGEPL1 OSMR OTUB2 OXA1L OXLD1 OXR1 OXSM OXSR1 P2RX7 P2RY1 P4HA1 P4HB PA2G4 PAAF1 PABPC4 PACC1 PAFAH1B3 PAFAH2 PAM PAOX PAPOLG PAPSS2 PARN PARP1 PARP11 PARP12 PARP2 PARP3 PAWR PAX5 PBK PBRM1 PBX1 PBX2 PCBD1 PCCB PCDH12 PCDH17 PCDHA9 PCDHB11 PCDHB6 PCDHGC3 PCF11 PCGF3 PCK2 PCLAF PCLO PCMT1 PCNA PCNX4 PCSK1N PCSK7 PCYOX1L PCYT1B PCYT2 PDAP1 PDCD11 PDCD2 PDE5A PDE6B PDE9A PDHB PDHX PDIA2 PDLIM3 PDPN PDS5A PDS5B PDYN PDZD2 PDZD7 PDZRN3 PDZRN4 PEA15 PEBP1 PEMT PEX14 PEX16 PEX19 PEX6 PFAS PFDN5 PFKL PFKM PFKP PGAM1 PGRMC1 PHACTR2 PHB1 PHB2 PHC1 PHC2 PHC3 PHF10 PHF21A PHGDH PHKG1 PHLDA2 PHYH PIAS1 PIAS2 PIAS3 PIGF PIGK PIGL PIGO PIGV PIK3C2A PIK3C2B PIK3R1 PIN1 PIN4 PIP5K1A PIP5K1C PITPNC1 PITPNM1 PITX1 PKD1 PKD2 PKIA PKN1 PKP1 PLA2G4A PLA2G5 PLA2G6 PLA2G7 PLCB3 PLCB4 PLCH2 PLEKHB2 PLEKHG6 PLEKHH3 PLEKHO1 PLEKHO2 PLIN2 PLK1 PLK4 PLN PLOD2 PLPBP PLPPR1 PLPPR2 PLTP PML PMPCA PNMA1 PNMT PNP PNRC1 POFUT1 POLA1 POLB POLE POLE2 POLI POLR1D POLR2C POLR2E POLR2F POLR2G POLR2I POLR2K POLR2L POLR3B POLR3C POLR3G POLR3K POM121 POP4 POP7 PPA2 PPARA PPARG PPAT PPFIBP1 PPIA PPIE PPM1H PPP1CA PPP1R10 PPP1R14B PPP1R1A PPP1R26 PPP1R3A PPP2R2A PPP2R3B PPP2R3C PPP6R2 PPWD1 PQBP1 PRAF2 PRC1 PRCC PRDM1 PRDM2 PRDM5 PRDX1 PRDX3 PREP PRKAA1 PRKAB1 PRKAG1 PRKAR1A PRKCA PRKCB PRKCI PRKCZ PRKN PRKRIP1 PRKX PRMT1 PRMT3 PROZ PRPF19 PRPF4 PRPS2 PRR13 PRR7 PRSS23 PRSS3 PRSS8 PRUNE2 PSAP PSAT1 PSD PSEN1 PSIP1 PSMA3 PSMA5 PSMA6 PSMA7 PSMB1 PSMB4 PSMB5 PSMB6 PSMB8 PSMC1 PSMC4 PSMD14 PSMD3 PSMD4 PSMD6 PSMD8 PSME1 PSMF1 PSMG1 PSRC1 PTDSS2 PTGES2 PTGIS PTOV1 PTP4A1 PTP4A2 PTPN1 PTPN12 PTPN18 PTPN4 PTPRB PTPRF PTPRG PTPRK PTPRZ1 PTTG1 PUF60 PUM2 PUM3 PWP1 PWP2 PXDN PXMP2 PXN PYCR1 RAB11A RAB11FIP3 RAB1A RAB1B RAB33B RAB4A RAB4B RABEPK RAC3 RACGAP1 RAD51B RAD51D RAD54L RAD9A RAE1 RAF1 RAI14 RALB RALGAPB RALY RAP2B RARG RARRES1 RASA1 RASA3 RASGRP1 RASL12 RASSF7 RBBP4 RBCK1 RBFOX1 RBM15 RBM15B RBM19 RBM28 RBM34 RBM41 RBM42 RBM8A RBP1 RBPMS RCC1L RCN1 RDH11 REC8 REEP1 REM1 RER1 RESF1 REST RETREG2 RETREG3 REX1BD RFC2 RFC5 RFNG RFX2 RGCC RGS10 RGS11 RGS17 RGS19 RGS2 RHBDD3 RHBDF2 RHBDL1 RHCE RHOA RHOBTB2 RHOQ RIDA RIF1 RIMS2 RIMS3 RINT1 RIPK1 RLIG1 RMND1 RNASE1 RNF122 RNF144A RNF146 RNF19A RNF208 RNF220 RNF24 RNF25 RNF6 RNMT RNPS1 ROCK1 RPA1 RPA2 RPAP3 RPF1 RPGRIP1L RPH3AL RPIA RPL11 RPL15 RPL19 RPL24 RPL27 RPL27A RPL3 RPL30 RPL32 RPL35A RPL36 RPL36AL RPL37 RPL37A RPL41 RPL6 RPL7A RPL8 RPLP0 RPN1 RPP30 RPP40 RPRD1A RPS12 RPS14 RPS15A RPS2 RPS20 RPS21 RPS27 RPS4X RPS4Y1 RPS6 RPS6KA6 RPS6KC1 RPS7 RPS8 RRAGB RRAGC RRM2 RRP15 RRP1B RRS1 RSBN1 RSRC1 RTCB RTL8A RTRAF RUBCN RUBCNL RUNX1T1 RUSC1 RUVBL2 RWDD2B RXRA S100A11 S100A13 S100A14 S100A6 SACM1L SACS SAE1 SALL2 SAMD4B SAMD9 SAMM50 SAR1B SCAMP5 SCAPER SCARB1 SCCPDH SCD SCGB1D2 SCN2B SCN3A SCN4A SCNN1B SCP2 SCPEP1 SCRN1 SDF4 SDHA SDHB SEC13 SEC24D SEC31B SEC61A1 SEC61G SEC63 SECISBP2L SEH1L SEMA3C SEMA3F SENP3 SENP6 SEPHS1 SERBP1 SERPINA7 SERPINB13 SET SETD1A SETD4 SF3A3 SF3B5 SFN SGCA SGCB SGCG SGK2 SH2B2 SH2D2A SH2D3A SH3BP1 SH3BP4 SH3GL3 SHANK2 SHCBP1 SHLD2 SHMT2 SHOC2 SHOX2 SHROOM2 SIL1 SIRT4 SKIC2 SKIC8 SKP1 SLAMF1 SLC12A9 SLC13A3 SLC16A3 SLC22A5 SLC25A14 SLC25A15 SLC25A3 SLC25A36 SLC25A4 SLC25A44 SLC27A5 SLC27A6 SLC28A3 SLC29A1 SLC29A2 SLC2A11 SLC30A5 SLC34A2 SLC35B1 SLC38A1 SLC38A12 SLC38A2 SLC3A2 SLC43A3 SLC49A3 SLC4A8 SLC50A1 SLC5A1 SLC6A11 SLC6A16 SLC7A1 SLC7A10 SLC7A4 SLC7A5 SLC8A1 SLC8B1 SLC9A2 SLC9D1 SLCO1C1 SLCO3A1 SLIRP SLK SLTM SMAD1 SMAD4 SMARCA1 SMARCA5 SMARCAL1 SMARCC1 SMARCD1 SMARCD3 SMC2 SMC4 SMG7 SMG8 SMPDL3B SMURF1 SMURF2 SMYD3 SNAPC1 SNCAIP SNCB SNRNP40 SNRPA1 SNRPB SNRPD1 SNRPF SNRPG SNRPN SNUPN SNW1 SNX13 SNX17 SNX19 SNX27 SNX3 SNX5 SNX6 SNX7 SOCS1 SOCS3 SORBS3 SOS1 SOSTDC1 SP100 SP2 SPACA9 SPAG6 SPAG7 SPATA2L SPCS1 SPDL1 SPEG SPEN SPI1 SPIDR SPOCK3 SPON2 SPOP SPRED2 SPRYD7 SPSB1 SPTLC1 SPTLC2 SQSTM1 SREBF1 SRP14 SRP72 SRPK2 SRPRB SRPX SRSF3 SRSF6 SRSF7 SS18 SS18L2 SSBP1 SSR2 SSR4 ST14 ST3GAL1 ST3GAL4 ST7 ST8SIA3 STAM2 STAMBP STAT5A STAU1 STIL STK24 STK4 STMN1 STOML2 STON1 STRAP STUB1 STX12 STXBP2 STYK1 SUCLA2 SUCO SUGP1 SULT1A2 SUMO3 SUOX SUPT16H SUPT6H SUPV3L1 SUSD4 SUV39H1 SUZ12 SYF2 SYNCRIP SYNDIG1 SYNGR1 SYP SYPL1 SYT1 SYT13 SYT17 SYT5 TAF12 TAF1A TAF1B TAF5 TAF6L TAF9B TALDO1 TANK TAPBPL TARBP2 TBC1D2B TBC1D4 TBC1D5 TBL3 TBP TBR1 TBX19 TCEA2 TCEAL2 TCERG1 TCN1 TCOF1 TDG TDRD7 TEDC2 TEF TEFM TENT4A TERF2IP TESK1 TET3 TEX30 TFAP2A TFE3 TGFB3 TGFBI TGFBR2 THBS3 THNSL1 THNSL2 THOC6 THRA THUMPD2 THY1 THYN1 TIMELESS TIMM13 TIMM17A TIMM22 TIMM9 TJAP1 TLE1 TLE3 TLN2 TLR5 TM6SF1 TM9SF2 TM9SF3 TMA16 TMBIM1 TMBIM4 TMBIM6 TMCC2 TMCO1 TMED1 TMEFF1 TMEM106C TMEM109 TMEM11 TMEM115 TMEM131L TMEM14A TMEM151B TMEM158 TMEM160 TMEM176B TMEM185B TMEM187 TMEM268 TMEM33 TMEM45A TMEM50A TMEM51 TMEM8B TMEM94 TMEM97 TMLHE TMPO TMPRSS4 TMSB10 TMX2 TMX4 TNC TNFRSF10C TNFRSF12A TNFRSF21 TNFRSF4 TNFSF13 TNFSF8 TNIP2 TNNI3K TNNT2 TNPO2 TOMM34 TOMM70 TOP2A TOP2B TOR1AIP1 TP53 TP53AIP1 TPGS2 TPI1 TPM1 TPO TPPP TPX2 TRA2B TRADD TRAF3IP3 TRAM2 TRAPPC2L TRAPPC3 TRAPPC4 TRIAP1 TRIB3 TRIM14 TRIM15 TRIM28 TRIM3 TRIM32 TRIM33 TRIM37 TRIM46 TRIP10 TRIP11 TRIP12 TRIP13 TRIP6 TRMT2A TRNAU1AP TROAP TRPC1 TRRAP TSC1 TSEN2 TSLIG2 TSLIG3A TSN TSNAX TSPAN14 TSPAN2 TSPAN4 TSPAN6 TSPAN8 TSPYL1 TSSC4 TTC1 TTI1 TTK TTLL5 TTYH1 TUBA1A TUBA1B TUBA8 TUBB TUBB4B TUBB6 TUBD1 TUBG1 TUSC3 TUT4 TWF2 TXLNA TXNRD1 TXNRD2 TXNRD3 TYMS U2AF2 U2SURP UBA2 UBAC1 UBAP2L UBE2A UBE2C UBE2D3 UBE2I UBE2Q1 UBE2S UBE2V2 UBE4A UBL3 UBN1 UBR7 UBXN7 UCK2 UFD1 UFM1 UFSP2 UGGT2 UGT8 UNC119 UNC119B UNC13A UNC5B UPF3A UQCR10 URM1 USP1 USP13 USP15 USP24 USP25 USP27X USP3 USP33 USP36 USP46 USP47 USP48 USP49 USP8 UTP11 UTP3 UVRAG VAMP1 VAMP7 VANGL1 VAPA VAPB VAT1 VAV2 VBP1 VCPIP1 VCPKMT VDAC1 VDAC2 VDAC3 VEGFA VEGFB VEZF1 VGLL3 VGLL4 VIL1 VKORC1 VPS26A VPS28 VPS33B VPS37C VPS54 VRK1 VWF WAC WAPL WASF3 WASHC4 WBP1L WDR1 WDR11 WDR12 WDR13 WDR3 WDR33 WDR37 WDR43 WDR6 WDR62 WDR74 WDR76 WDR77 WEE1 WFDC1 WHRN WIPI1 WNK1 WNT6 WTAP WWC2 XAB2 XBP1 XCL1 XPO1 XPO6 XRCC4 XRCC5 YARS1 YBX1 YBX3 YIF1A YIPF4 YME1L1 YPEL1 YPEL5 YTHDC1 YTHDF2 YWHAB YY1AP1 ZAP70 ZBED2 ZBTB11 ZBTB22 ZBTB32 ZC2HC1A ZC2HC1C ZC3H12A ZC3H13 ZDHHC14 ZDHHC6 ZEB2 ZER1 ZFAND1 ZFAND6 ZFC3H1 ZFP2 ZMAT4 ZNF107 ZNF12 ZNF132 ZNF136 ZNF142 ZNF154 ZNF175 ZNF195 ZNF222 ZNF224 ZNF225 ZNF235 ZNF254 ZNF267 ZNF318 ZNF32 ZNF34 ZNF343 ZNF395 ZNF415 ZNF423 ZNF432 ZNF440 ZNF500 ZNF506 ZNF550 ZNF606 ZNF623 ZNF671 ZNF696 ZNF74 ZNF750 ZNF76 ZNF768 ZNF783 ZNF804A ZNHIT1 ZNHIT3 ZNRD2 ZPR1 ZSCAN31 ZWINT ZXDC
